Gene lists read by software from the paper's tables and supplementary files (Rummagene). Names were converted to human gene symbols, whatever the organism studied; row order is not kept.

Genes (5): TLR7 TLR4 TLR3 BCR TLR9
Column: fimmu-12-715102.nxml--Receptor
Caption: antigen 1 (PepTivator EBV EBNA-1, 0.6 nmol/ml; MACS Miltenyi Biotec). Overview is shown in **Table 2**  Stimulants in the in vitro assayTCRBCRβ-ARTLR1/2TLR3TLR4TLR7TLR9TCR/BCR

Paper: PMC8721200
